Paper: PMC12569379
Gene lists read by software from the paper's tables and supplementary files (Rummagene). Names were converted to human gene symbols, whatever the organism studied; row order is not kept.

Column: 41598_2025_21496_MOESM1_ESM.xlsx-Table_S10-Unnamed_0
Genes (826): JCHAIN, THSD7B, RASGRP2, C2CD4B, NLRP4, LGALS9C, SLAMF6, ABI3BP, FZD9, SMPD3, CD1C, LRRC31, CRIPTO, CMA1, CD3E, PRSS3, GDF6, ITK, C4A, SSTR1, TMEM132C, GGT1, MYH11, NR1I2, VEGFD, DIO2, DEGS2, FFAR2, XKR4, DNAH8, SULT2B1, EFCC1, REG4, RAPGEF3, WNT7A, S100A1, ANKRD55, CYSLTR1, DNAJC6, GPR63, RGS13, PRDM13, CXCL17, PLA2G5, MZB1, C4B, MYPN, ZNF423, CATSPERB, STEAP4, INHBB, SLAMF1, KLHL14, CA9, RGL4, FHL5, GGT6, CCL22, CAMKV, NRXN3, CCDC141, CD300LG, CD3D, EPGN, TM7SF2, KCNA3, ADGRG5, GRP, ICAM3, FCRL1, SLC28A1, INPP4B, CELF4, ARL14, FCRL3, RAB6C, ZNF676, IQGAP2, ITM2A, ADH1C, PADI4, GPX2, SMIM31, FOXG1, P2RX1, CYP4F22, CDO1, PDK4, FOSB, TIMD4, CCR7, AFP, CD19, DNALI1, ABCC11, SERPINA9, MUSK, MUC21, ESRRG, SLC8A3, THEMIS, DNAJC22, CASQ2, RGMA, STAP1, TMEM210, SELE, LCN10, CLEC17A, CAPN13, UGT2B10, AKR1D1, FGG, CES1, XCL2, SCN3A, CYP4F12, MAB21L3, RAX, POU2AF1, APOD, GPIHBP1, C16orf54, LMOD1, PHGR1, CROCC2, CEACAM7, ABCB5, SCN4A, SPX, C12orf42, CNR2, AKR1B10, INPP5J, SLC38A4, DYNLT4, DRD1, CBLN4, HRC, TMIGD2, CA4, MYCT1, RGR, ADAMTS15, TFCP2L1, SEMA3G, MYOM2, FGF16, CXCL14, PRRT1B, OCA2, C7, COX7B2, STX19, PGLYRP2, CLGN, C1QL4, PLAAT2, DNASE2B, PPP1R16B, AADAC, LRRTM2, TP63, SLC38A11, MAOA, BTLA, BFSP2, PLEKHD1, ZBTB7C, COMP, KLRB1, GATA2, ABCC12, AQP3, IRF4, ACKR2, FAM110C, AGR2, KLHL4, PLA1A, ACSM1, PRR15, CHRNA2, CLDN5, FBP1, FCRL5, RXRG, SHISA6, THSD7A, DHRS2, KLK2, PLA2G4F, SFRP4, HNF4G, PHYHIP, KERA, CYP2B6, RUNDC3B, ACE2, GNA14, VXN, TAFA3, IL33, ADRA2A, MFAP4, SLC38A3, ACP3, NIBAN3, UGT2B15, CYP4B1, ASB12, POU2AF2, ADGRF4, KLHL33, IL1RAPL2, CXCR5, KCNS2, UGT2B11, ZNF99, MAGEA12, SLC14A1, NCR3, JSRP1, TNS4, TENT5C, HPDL, CTSE, NBEA, TMPRSS12, AKR1C2, XPNPEP2, CCR4, CYP4F11, CADM3, ATP1A2, ISX, TSPAN1, KLF2, SHISA2, BLK, ASPA, ZNF208, PTGDS, IYD, IGL, PLA2G2D, LRRC26, TMPRSS11E, MYRIP, FGL1, ITGB6, SCML4, BPIFB1, CD5, ABCB11, PAX5, BRINP3, COL14A1, PENK, CLEC10A, GPR15, UTS2, TFAP2B, IGLL5, CCR2, ST6GALNAC1, BMX, SH3GL3, C1orf115, FOS, WLS, MS4A4E, TESC, LSAMP, TP53AIP1, PLA2G2A, CAMP, GDF3, RTP5, ADAMTSL1, PLAC8, LUZP2, HOXA6, CASP10, ATP6V0A4, CYP8B1, ZNF556, LDHD, MOV10L1, LRFN2, AVPR2, IGF1, CD36, TXK, TLL1, ABLIM3, GABBR2, VPREB3, IL12B, GAPT, ZP2, UGT2B7, CYP4X1, ERG, DNAH9, LOC102723407, ATP13A5, IRAG2, CYP4A11, ART4, PLIN4, PRND, SCN7A, GABRA5, MAB21L1, WNT9B, CYP4Z1, GDF10, EN1, C6, ROPN1, ZIC4, NR2E1, TNN, REEP6, RIPOR2, CD40LG, PAPPA2, TTC6, IL33R, EDDM3B, CLEC3B, ANKS4B, ABCA6, UGT2B28, TCERG1L, FAM221B, CRHBP, PODN, BPIFB2, SYTL5, CHRDL1, PIGR, HOXC12, CAMK2N1, FCAMR, PGM5, CLDN8, TTC24, PNMT, SCGB2A2, ZNF280B, TPSB2, IL5RA, P2RY12, OGN, MAL, TNFRSF17, LILRA4, GRIN1, DMRT1, PIP5K1B, PLEKHG7, CHL1, KANK3, ACKR5, BMP3, FAM47E, SIGLEC15, REN, XBP1, HID1, ATP2A3, SELENOP, FOXI3, CEACAM6, SEMA3E, AICDA, SELP, TAT, TNXB, ANGPTL1, MS4A1, HOXA13, AQP7, CST4, ADAM33, MUC19, SLCO1B1, C16orf89, C4orf50, CST2, ACSS3, GSTM5, SAMD11, SLCO2A1, KLRK1, UNC5A, FBXL13, DHH, VSIG2, CXCL12, FAM90A1, PLD4, C4BPB, GIMAP5, GPR156, HSF5, RHBDL3, BDKRB1, LOC102724971, FGF7, GRIA4, CD52, VSIG10L2, CR1, CUX2, CHST1, GSTA3, SLC12A3, SPDEF, TKTL1, FAM131C, GJB1, F2RL2, PDE2A, DACH1, ZNF831, SVEP1, SLCO1B3-SLCO1B7, PKHD1L1, CD27, SNCG, AOC3, TSPAN7, TMC5, NPFFR2, KCNA5, TNR, APLNR, ALDH3B2, TMEM158, TDRD1, ZBTB16, CCL17, SELL, ZNF560, ATP13A4, OTOR, CPA3, FCMR, SOWAHA, CLCA2, FAM177B, TRAT1, ELFN2, F13A1, TFF1, GYPE, NDNF, SH2D1A, FGF10, PVALB, GDF15, CIART, HP, POF1B, GAL, MS4A18, KLHDC7A, KRT222, GAS2L2, CACNB4, HSPB8, PNOC, ABCC8, CCNO, NKAIN2, ARRDC5, SEMA3D, CCDC160, MT1H, SLC26A3, PGC, TESPA1, PDZRN4, FOXA1, RNASE7, ADRB2, MUCL1, GPC3, HGD, HPSE2, PAX9, IKZF3, LDLRAD1, CBFA2T3, TMEM45B, PYHIN1, RAB26, HPR, DLK1, SHD, RAMP3, KLK4, MSX2, CEACAM5, DMRTC2, OMD, RUNX1T1, CCDC177, SLC44A5, PLIN1, LAX1, THBS4, HDC, STAB2, PPARGC1A, CYP2A6, MAGEC1, ADGRV1, ACADL, EPB41L4A, S1PR1, RASGEF1C, CCL14, IL13RA2, NR2F1, P2RY8, FMO3, KLRF1, SCN3B, GREM2, L1TD1, ABCA12, TEK, KLRC1, SULT4A1, CD79A, ALOX15, RGPD2, CFI, MEOX2, SYNPO2, AR, CD3G, GZMK, GP1BA, TNFRSF13B, VIP, ANKRD30A, MLPH, GCNT4, F7, HCAR1, DHRS9, PEAR1, SLC1A7, RAB44, ALDH1A2, ADGRD1, GIMAP7, TLR10, DIO3, RND1, RERGL, ACKR1, CHODL, FGF18, CD69, FSIP1, LRRC70, SLC7A13, C1QTNF7, LGALS12, CES3, BTNL9, CCM2L, PTCRA, TMEM156, RIPPLY2, GP5, GLYATL1, RELN, SERHL2, NCBP2L, PARP15, GPR160, PREX2, FA2H, PIP, CR2, SCUBE2, HABP2, MFAP5, VSX2, CLDN11, RAI2, CLEC9A, DNASE1L3, NPTX1, UGT2B17, SLC22A3, FCRL4, MEOX1, OR52N4, LIN7A, TPSG1, CCL21, SHE, CCR6, BAIAP3, ZIC1, ADAM2, FSIP2, SIDT1, TFF3, RASL11A, ERBB4, ALOX15B, DPT, TNNT3, DUSP9, SRL, PTPRT, DMBT1, COL4A6, TTC36, TFPI2, ZBP1, MAG, DEFB132, CCDC178, SULT1B1, GNMT, PSMA8, EMCN, ABTB3, C2CD4A, ATP1A4, IL20RA, MAMDC2, AZGP1, SPTSSB, NOSTRIN, CD1E, SPINK8, SULT1C3, ZNF366, BMP4, PGR, TRARG1, RHOH, SLC22A11, FCN2, HPGD, CIBAR2, CYTL1, MS4A2, CCDC60, GPR174, SH3RF2, SLIT3, SLC7A2, GLI1, LRRN4CL, STMND1, P2RY10, TMEM150C, FREM1, SYCP1, ENPP3, GLRA3, KCND3, FCER1A, FLRT2, TMPRSS4, FGF21, PRAME, UGT8, CRISP3, RAB37, LGSN, HOXC11, IGSF9B, TPSAB1, CYP21A2, S1PR4, TRIM63, PRDM16, KCNE4, CBLN1, C1QTNF2, TPO, TOX3, EDNRB, RGL3, MMRN1, SIGLEC6, GCSAML, ZG16B, SCGB3A1, MYOCD, HBB, TPSD1, MYMX, C11orf21, CLNK, TCF23, HS6ST3, FLRT3, CD22, SCGN, ABCB1, HAO2, PRKCB, HMGCS2, C9orf152, FABP4, GZMM, SCARA5, SLCO1C1, KL, TSPAN8, MUC2, GLB1L3, ABCA8, SLC12A1, ARHGEF15, F10, GABRP, INMT, FCER2, CTTNBP2, NRK, FAM153A, LRG1, BCAS1, IDO2, ARL9, CRYM, PLAT, CCL19, CILP, SLC44A4, MSMB, GFRA1, VWA2, CAVIN2, FCRLA, RAB3C, GLDN, PNPLA5, PKNOX2, PLIN5, ZAP70, COL17A1, GUCY2D, CYP19A1, KRT32, NUGGC, SERPINB7, XCR1, SDR16C5, ADH1B, HSH2D, ITIH6, TIFAB, CCDC69, COL4A3, IGFN1, CNR1, LY9, RORC, HOXA9, SRARP, PLCXD3, SCN2B, SLC40A1, SPINK5, PTPRB, NFIA, PADI1, HPX, FLT3, SYT17, PTN, THRSP, SPARCL1, AMPD1, CLEC4C, BATF, PDE1A, MUC6, ENAM, DDN, AARD, DPEP1, GCNT3, BANK1, STMN2, FERMT1, ABCA9, EGF, TMEM178A, TREML2, GPR18, FYB2, SLC13A2, CAPN8, PI16, FCRL2, TCL1A, SLC6A15, FAM124B, FAM3D, SCNN1A, CNN1, CYP4F8, ZNF737, ACOX2, ARHGEF38, CTSG, LYVE1, MECOM, ADIPOQ
